Paper: PMC11257564
Source: Rummagene, which extracts columns of genes from supplementary tables. Genes are given as human symbols even where the study used another organism, and not in the table's order.

Column: media-2.xlsx-NGS_primers-Target_site; media-2.xlsx-pegRNA-cpegRNA-pegRNA_cpegRNA
Genes (8): DNMT1 EMX1 EPHA8 FANCF MECP2 RUNX1 SNCA SRD5A3
